Paper: PMC4342226
Source: Rummagene, which extracts columns of genes from supplementary tables. Genes are given as human symbols even where the study used another organism, and not in the table's order.

Column: 12863_2014_Article_153.nxml--Unnamed_1
Genes (8): FUT1, GPR148, LAT, RELN, SP3, SP4, SP5, SP6
